Gene lists read by software from the paper's tables and supplementary files (Rummagene). Names were converted to human gene symbols, whatever the organism studied; row order is not kept.

Genes (11): C9, C6, C3, SCN2A, PLAC8, C2, C5, C12orf57, C7, SUPT20H, C4A
Column: fphar-15-1488790.nxml-TABLE_1-Code

Genes (20): IL6, MAPK3, HIF1A, BCL2, BCL2L1, STAT1, NFKB1, MMP9, JAK2, HSP90AA1, PTGS2, TLR4, EGFR, CCL2, HSP90AB1, CCND1, RELA, CASP3, STAT3, AKT1
Column: fphar-15-1488790.nxml-TABLE_2-Gene

Genes (13): C7, C2, C3, PTGS2, SUPT20H, PLAC8, JAK2, C5, C4A, C12orf57, C6, C9, MMP9
Column: Table1.xlsx-ADMET_OF_COMPOUNDS-Codes

Genes (9): MMP9, TLR4, HIF1A, CASP3, CCL2, IL6, STAT1, PTGS2, JAK2
Column: DataSheet1.docx-0-Protein; DataSheet1.docx-3-Protein

Genes (10): C3, C6, SUPT20H, C7, C5, C2, PLAC8, C12orf57, C9, C4A
Column: DataSheet1.docx-2-Compound

Paper: PMC11617165
